Gene lists read by software from the paper's tables and supplementary files (Rummagene). Names were converted to human gene symbols, whatever the organism studied; row order is not kept.

Genes (5): COL2A1, COL3A1, GAPDH, IL23A, NAAA
Column: jjae132.nxml-Table_1-Targeted_gene

Paper: PMC11836880
